Paper: PMC12344841
Source: Rummagene, which extracts columns of genes from supplementary tables. Genes are given as human symbols even where the study used another organism, and not in the table's order.

Column: 40001_2025_3012_MOESM5_ESM.xlsx-vennData-DEGs
Genes (2472): A2ML1 AARS2 AASS ABCA12 ABCA2 ABCA5 ABCA6 ABCA8 ABCA9 ABCC3 ABCC5 ABCC9 ABCD4 ABCG1 ABCG4 ABHD11 ABHD12B ABHD14B ABHD17B ABI1 ABI3BP ABL2 ABLIM1 ACAA1 ACACB ACAD10 ACAD9 ACADSB ACADVL ACCS ACIN1 ACKR1 ACOT2 ACOT7 ACOX1 ACP6 ACP7 ACSF2 ACSS1 ACTR1A ACTR3 ACVR1B ACVR2A ADAM23 ADAP2 ADAR ADCY3 ADD3 ADGRD1 ADGRL1 ADGRL2 ADH1B ADM ADRA2A ADRA2C AEN AFF1 AFF4 AFG3L2 AFMID AGAP1 AGAP9 AGBL5 AGFG2 AGO1 AGO4 AHCYL2 AHDC1 AHNAK AIF1L AJAP1 AK4 AKAP1 AKAP19 AKAP8 AKAP8L AKIRIN1 AKTIP ALAD ALAS1 ALDH1A1 ALDH1L2 ALDH3A2 ALDH5A1 ALDH6A1 ALKBH2 ALMS1 ALPK1 AMMECR1 AMPD3 AMT AMY2B ANGPTL1 ANK2 ANKFY1 ANKHD1 ANKLE2 ANKMY2 ANKRD11 ANKRD22 ANKRD23 ANKRD29 ANKRD33B ANKRD35 ANKRD36 ANKRD36B ANKRD36C ANKRD37 ANKZF1 ANP32B ANXA7 ANXA8 ANXA8L1 AOPEP AOX1 AP1S3 AP3B1 AP5B1 AP5Z1 APBA1 APBB1 APOBEC3A APOD APOL3 APOL4 ARAF ARAP2 AREG ARF4 ARFGEF2 ARG2 ARGLU1 ARHGAP12 ARHGAP23 ARHGAP30 ARHGAP31 ARHGAP35 ARHGAP40 ARHGEF10 ARHGEF11 ARHGEF19 ARHGEF26 ARHGEF9 ARID1B ARL5B ARL8B ARLN ARMCX6 ARPC1A ARPC2 ARPC5L ARPIN ARPP19 ARSD ARSI ARSJ ARTN ASH1L ASL ASMTL ASPSCR1 ASS1 ATF3 ATF7 ATF7IP ATF7IP2 ATG2B ATMIN ATN1 ATOSB ATP10D ATP11A ATP11B ATP13A2 ATP13A4 ATP1A1 ATP1B1 ATP2A3 ATP5MK ATP6V0A4 ATP6V0B ATP6V0C ATP6V0D1 ATP6V0E1 ATP6V0E2 ATP6V1A ATP6V1B1 ATP6V1B2 ATP6V1D ATP6V1F ATXN1 ATXN1L ATXN7L3B AUH AUP1 AUTS2 AVEN AXIN2 AZI2 B3GNT2 B3GNT5 B3GNT8 B4GALNT3 B4GAT1 BAZ2A BBS1 BBS2 BBS5 BBX BCAS3 BCAT2 BCL10 BCL11A BCL11B BCL2L13 BCL9 BDH1 BHLHE41 BICD2 BICRAL BIRC6 BLCAP BLNK BLOC1S2 BLTP1 BMAL1 BMP2K BMPR1A BNIP3 BNIP3L BOC BOLA1 BPGM BPTF BRAT1 BRD1 BRD10 BRD3 BRD9 BRK1 BSPRY BTAF1 BTBD10 BTBD2 BTC BTG2 BTG3 BTN3A1 BTN3A2 BTN3A3 BUD23 BZW1 C12orf56 C14orf132 C15orf62 C1orf115 C1orf116 C1orf21 C1orf74 C2CD5 C2orf68 C3orf52 C6orf141 C7 C8orf76 C8orf82 CA12 CA6 CAB39 CABIN1 CACHD1 CACTIN CADM1 CADM3 CALCOCO1 CAMK2D CAMSAP2 CAP1 CAPG CAPN7 CAPS CAPZA1 CAPZA2 CARD6 CARHSP1 CARS1 CASC3 CASP4 CASZ1 CBFA2T2 CBLC CBX5 CBX7 CCAR2 CCDC124 CCDC146 CCDC24 CCDC3 CCDC71 CCDC80 CCDC88C CCDC97 CCER2 CCL27 CCN4 CCN5 CCNB1IP1 CCND2 CCND3 CCNL1 CD1A CD207 CD24 CD248 CD2AP CD58 CDA CDC42BPG CDC42EP4 CDC42SE1 CDCA7L CDH26 CDHR1 CDIP1 CDK12 CDK19 CDK5R1 CDK5RAP1 CDK5RAP2 CDK5RAP3 CDK7 CDKAL1 CDON CDS1 CDS2 CDSN CDV3 CDYL CEACAM19 CEBPG CENPB CENPC CEP250 CEP68 CEP95 CERK CERS5 CES1 CES4A CFAP251 CFAP410 CGN CGNL1 CHAC1 CHAF1A CHAMP1 CHCHD10 CHCHD6 CHD2 CHD4 CHD6 CHD8 CHI3L2 CHID1 CHL1 CHMP1B CHMP2B CHORDC1 CHP1 CHP2 CHPT1 CHRDL1 CHRNB1 CHST12 CHST2 CHST3 CIAO1 CIAO2B CIAO3 CIB2 CIITA CIRBP CLASRP CLCA2 CLCC1 CLCN3 CLCN6 CLDN10 CLDN11 CLDN17 CLDN4 CLDND1 CLEC2A CLEC2B CLEC3B CLIC3 CLIC6 CLIP1 CLK1 CLN6 CLSTN2 CLTC CMA1 CMAS CMIP CMTM4 CMTR1 CMTR2 CNDP2 CNFN CNIH1 CNNM3 CNOT6 CNOT6L CNPY3 CNTN1 CNTROB COA5 COG1 COG8 COL17A1 COL4A5 COPS2 COPS7B COQ10B COQ4 COQ8A COQ8B COX17 COX20 COXFA4L2 CPEB2 CPEB4 CPSF1 CPSF6 CPSF7 CPZ CRABP1 CRACDL CRACR2A CRACR2B CRAMP1 CRCP CRCT1 CREB3L4 CREBZF CRIP2 CRLF3 CROCC CRTC3 CRY2 CSNK1A1 CSNK1E CSRNP1 CSRP2 CSTA CSTPP1 CTDSP1 CTDSP2 CTDSPL CTNS CTPS1 CTSF CTSH CUL1 CUL7 CUL9 CUX1 CWF19L2 CWH43 CX3CL1 CYB561A3 CYB5R2 CYB5R3 CYBRD1 CYLD CYP27A1 CYP27C1 CYP2J2 CYP3A5 CYP4B1 CYP4F12 CYP4F22 CYSRT1 D2HGDH DAPK1 DAPK2 DAPK3 DAPP1 DBNDD1 DBNDD2 DBP DCAF11 DCAF16 DCAF8 DCAKD DCBLD1 DCD DCPS DCT DCTN2 DCTN6 DCUN1D3 DDB2 DDX17 DDX19A DDX42 DDX51 DDX52 DDX60 DEDD2 DEF6 DEFB103A DEFB103B DELE1 DENND11 DENND2C DENND4C DEPTOR DESI2 DGCR2 DGCR6 DGCR8 DGLUCY DHRS13 DHRS3 DHRS7 DHX30 DHX32 DHX37 DHX38 DHX58 DIDO1 DIP2C DIS3L DIS3L2 DLG1 DLG5 DLGAP4 DLL1 DMAP1 DMTF1 DNAJA1 DNAJB1 DNAJB5 DNAJB6 DNAJC14 DNAJC17 DNAJC4 DNMBP DNPEP DNTTIP2 DOC2B DOCK1 DOCK6 DOP1A DPH1 DPH3 DPYD DRAP1 DROSHA DSC2 DSG3 DSTN DSTYK DTX2 DUOX1 DUOXA1 DUS3L DUSP14 DUSP18 DUSP5 DYNC1I2 DYNLL1 DYNLL2 DYNLT3 DYRK1A DYRK1B DYRK3 DZIP1L E2F2 EAF1 EARS2 ECRG4 ECSIT ECT2 EDC4 EDEM3 EEA1 EEF1A2 EEF2K EEFSEC EFHD1 EFR3B EFS EGLN1 EHMT1 EIF1 EIF1AY EIF2AK2 EIF2B2 EIF2B5 EIF2D EIF2S2 EIF4A1 EIF4EBP3 EIF4ENIF1 EIF4G2 EIF4G3 EIF6 ELAPOR1 ELK3 ELK4 ELL2 ELL3 ELOC ELOVL1 ELOVL4 ELP2 EMID1 EML1 EML2 EML4 EMP2 ENAH ENC1 ENDOD1 ENGASE ENOSF1 ENPEP ENTPD3 ENTPD6 ENTPD7 ENTREP1 EP400 EPB41L1 EPB41L3 EPB41L4B EPGN EPHA4 EPHX1 EPHX2 EPN1 EPN2 EPS8L1 ERAP1 ERCC5 EREG ERI3 ERLIN2 ERMAP ERP29 ERP44 ERRFI1 ESPN ESRP1 ETF1 ETV3 ETV5 EVA1C EVC EXOC4 EXOC5 EXOSC1 EXOSC2 EXOSC5 EXOSC6 EXOSC7 EXT1 EZH1 FAAH FAAH2 FABP5 FAF1 FAHD2B FAM107A FAM117A FAM117B FAM120B FAM13A FAM13B FAM156B FAM162A FAM177A1 FAM180B FAM193A FAM25A FAM25C FAM50B FAM53B FAM89A FAM89B FAM91A1 FAN1 FANCC FAT1 FAT2 FAXDC2 FBL FBLIM1 FBLN2 FBXL8 FBXO17 FBXO21 FBXO3 FBXO30 FBXO31 FBXO32 FBXO38 FBXO44 FBXO45 FBXW2 FBXW4 FCGBP FCGRT FCHO2 FCHSD2 FEM1C FGD3 FGD6 FGF11 FGFBP1 FGFBP2 FHIP1B FHL1 FHOD1 FIBIN FILIP1L FKBP5 FLT3LG FLYWCH1 FMN1 FN3K FNBP4 FOSL1 FOXJ3 FOXK1 FOXN3 FOXO4 FRAT2 FRMD4A FRY FRZB FTO FUCA1 FUT1 FUT3 FXYD1 FXYD6 FYTTD1 FZD1 FZD4 GAB1 GABARAPL2 GABPB2 GABRE GABRP GAL3ST4 GALNT1 GALNT16 GALNT3 GALNT6 GALNT7 GALT GAN GAS6 GATA3 GATAD1 GATAD2B GATM GBP6 GCHFR GCN1 GCOM1 GCSAM GDI1 GDPD3 GEMIN4 GFOD1 GFOD2 GFRA1 GGA2 GGA3 GGT7 GGTA1 GIGYF1 GIGYF2 GIMAP5 GIPR GIT1 GJB2 GJB4 GLDN GLI3 GLI4 GLIPR1 GLO1 GLOD4 GLRX3 GLTP GMDS GMPR GNA11 GNA15 GNAI3 GNB4 GNB5 GOLGA8A GOLGA8B GOLPH3L GON4L GOSR1 GPATCH8 GPC3 GPC4 GPD1L GPD2 GPHN GPR153 GPR155 GPR15LG GPRASP1 GPRC5A GPRC5B GPRC5C GPRIN1 GPRIN2 GPS2 GPT GRAMD4 GRHL1 GRHL2 GRHL3 GRIPAP1 GRPEL1 GRPEL2 GRTP1 GSKIP GSPT1 GSTM2 GSTM4 GSTM5 GTF2E2 GTF2IRD2 GTPBP2 GTPBP6 H1-0 H1-4 H6PD HAAO HACL1 HAPSTR1 HAUS4 HAUS7 HCCS HDAC10 HDAC11 HDAC5 HDAC6 HDGFL2 HDGFL3 HDLBP HEATR5A HECTD4 HERC1 HERC2 HERC4 HERC5 HERC6 HES4 HES5 HEXD HEXIM2 HID1 HIF1AN HIGD1A HILPDA HIPK3 HIRIP3 HIVEP3 HK2 HLA-E HLF HM13 HMBOX1 HMCN2 HMGCS2 HMOX2 HNRNPA1 HNRNPD HNRNPH3 HNRNPUL1 HNRNPUL2 HOMER1 HOMER2 HOOK1 HOXA9 HOXC10 HOXC11 HOXC6 HOXC9 HPS4 HS3ST3A1 HS6ST1 HSBP1 HSBP1L1 HSD11B1 HSD11B2 HSF4 HSPA4L HSPB6 HSPB8 HSPH1 HTATIP2 HTR7 HYCC1 ID1 IDH3A IDI1 IDS IDUA IER2 IER3 IER5 IFI44 IFI44L IFIH1 IFIT1 IFNE IFRD1 IFT122 IFT140 IFT172 IGF2BP2 IGFBP2 IGFBP6 IGFL2 IGLL5 IGSF8 IL11RA IL16 IL17RE IL18BP IL34 ILRUN IMPDH2 INA INAFM2 ING4 ING5 INHBA INMT INO80 INO80C INTS3 INTS4 INTS6 IPO13 IPO9 IPPK IRF2 IRF2BP1 IRX3 IRX4 IRX5 ISCA1 ISG20 ISM1 ISOC1 ITFG2 ITGB6 ITIH4 ITIH5 ITPR1 ITPR2 ITPRIP ITPRIPL2 IVL JADE2 JAG2 JCHAIN JHY JMJD1C JMJD4 JPT1 JRK JUNB KANK1 KANSL3 KANTR KAT14 KAT2A KAT2B KAT6A KAT6B KAT7 KAT8 KATNBL1 KCMF1 KCNC4 KCND3 KCNK1 KCNK5 KCNK6 KCNK7 KCTD10 KCTD11 KCTD12 KCTD13 KCTD21 KCTD9 KDM1B KDM3B KDM4A KDM5A KDM5B KGD4 KIF13A KIF13B KIF21A KIF22 KIF5B KIFAP3 KIZ KLF10 KLF11 KLF13 KLF6 KLHDC4 KLHDC8B KLHL12 KLHL18 KLHL2 KLHL21 KLHL36 KLK1 KLK10 KLK11 KLK12 KLK5 KLK8 KLRG2 KMT2B KMT2C KMT2D KMT2E KPNA2 KPNA6 KRI1 KRT14 KRT15 KRT16 KRT17 KRT19 KRT2 KRT31 KRT37 KRT6A KRT6B KRT6C KRT7 KRT73 KRT77 KRT8 KRTCAP3 KRTDAP KSR1 KTN1 KY KYNU L2HGDH L3MBTL4 LACTB LAD1 LAMA2 LAMB4 LAMTOR4 LAS1L LCE3D LCE3E LCE5A LCLAT1 LCMT1 LDAF1 LDB1 LDLRAD3 LDOC1 LENG8 LETMD1 LFNG LGALS9B LGALS9C LGALSL LGI4 LGR4 LIFR LIG1 LIG3 LIG4 LIMD1 LIMS1 LIPG LMAN1 LMOD1 LNX2 LONP2 LONRF1 LPAR3 LPIN1 LRATD2 LRIG1 LRIG2 LRIG3 LRP11 LRP12 LRP3 LRP5 LRP6 LRRC14 LRRC20 LRRC26 LRRC4 LRRC47 LRRFIP1 LRRK1 LRRN4CL LSG1 LSS LUC7L2 LUC7L3 LY75 LY75-CD302 LYPD2 LYPD3 LYPD5 LYRM9 LYSMD4 LZTS2 MAB21L3 MACO1 MACROD1 MACROH2A1 MAD1L1 MADD MAFB MAFF MAFG MAGEF1 MAGI1 MAL2 MALL MALT1 MAMDC2 MAML1 MAML2 MAML3 MAN1C1 MAN2A1 MAN2A2 MAN2B2 MAN2C1 MANF MAOA MAOB MAP2 MAP2K4 MAP2K5 MAP3K14 MAP3K6 MAP3K9 MAP4 MAP4K3 MAP7 MAP7D1 MAPK13 MAPK7 MAPKAPK5 MAPRE1 MARCO MARF1 MARK3 MASP2 MAST4 MAU2 MAVS MAX MBD1 MBNL2 MBOAT2 MBTD1 MBTPS1 MCC MCF2L MCM3AP MDM4 MDN1 ME1 MEAK7 MECP2 MED12 MED13L MED28 MED8 MEF2A MEGF6 MELTF MEMO1 MEPCE METRNL METTL16 METTL17 METTL25B METTL3 MFAP3 MFAP4 MFN1 MFN2 MFSD1 MFSD12 MFSD2A MGME1 MGMT MGP MGST1 MGST2 MIA MIA3 MICAL2 MIDEAS MIDN MIPEP MLANA MLLT1 MLLT6 MLPH MMADHC MMP23B MMP24OS MMS19 MN1 MNMIP1 MOB4 MOCOS MON2 MORC4 MORF4L2 MOSPD1 MOV10 MPHOSPH8 MPND MPZL2 MPZL3 MRE11 MRPL13 MRPL38 MRPS17 MRPS25 MRTFB MSANTD3 MSL1 MSL2 MSMO1 MST1R MT1E MT1G MT1X MTA1 MTAP MTCL2 MTERF4 MTF1 MTFR1L MTG1 MTHFD2 MTM1 MTMR2 MTMR4 MTMR6 MTPN MTURN MUC20 MUSTN1 MVB12B MXD1 MXD4 MYBBP1A MYCL MYH11 MYH14 MYL12B MYL6 MYLIP MYO1B MYO1E MYO5A MYO5B MYO6 MYZAP N4BP2L2 NAA20 NAIP NAPG NAT10 NBPF1 NBPF11 NBPF12 NBR1 NCALD NCCRP1 NCKAP1 NCOA2 NCOA3 NCOR1 NCOR2 NDEL1 NDFIP2 NDRG1 NDRG2 NDUFA10 NDUFB3 NDUFV1 NEFL NEIL2 NEK7 NEK9 NELL2 NEO1 NET1 NETO2 NEURL4 NFATC3 NFE2L3 NFIA NFIB NFIC NFIX NFRKB NFX1 NGFR NHLRC3 NHSL3 NICN1 NINJ1 NIPA2 NIPAL3 NIPAL4 NIPSNAP1 NISCH NIT1 NKD2 NKTR NLRC5 NMNAT3 NNAT NOCT NOP10 NOP53 NPAS2 NPEPPS NPIPA1 NPIPB3 NPIPB4 NPIPB5 NPRL3 NPTN NPTX1 NR2C2 NRARP NRBF2 NRDE2 NREP NRG1 NRIP1 NRIP2 NRN1 NSD1 NSD3 NT5DC1 NTAN1 NTF4 NUAK1 NUAK2 NUCKS1 NUDCD3 NUDT16 NUDT21 NUDT3 NUP133 NUP50 NUP58 NUP85 NUS1 NUTM2A NUTM2B NUTM2D NVL NYNRIN OAS3 OASL OBSCN OCIAD2 ODC1 OGA OGFOD3 OGFRL1 OPHN1 OPLAH OR2A4 OR2A7 ORAI3 ORC2 ORC4 ORMDL2 ORMDL3 OSBP OSBPL5 OSER1 OSR1 OSR2 OSTM1 OTUD7B OTX1 OVCA2 OVOL1 OXSR1 P2RX1 P2RX7 P4HTM PACS2 PACSIN2 PADI1 PAF1 PAFAH1B1 PAGR1 PAIP2B PAK6 PALLD PALM PAMR1 PAN2 PAN3 PAQR5 PARD3B PARL PARN PARP10 PARP14 PARP15 PARP16 PARP6 PATZ1 PBX1 PBXIP1 PCCA PCDH17 PCF11 PCGF3 PCIF1 PCM1 PCMTD2 PCNT PCP4L1 PCSK6 PCYOX1L PDCD10 PDCD4 PDCD7 PDGFD PDK2 PDK4 PDLIM1 PDLIM5 PDLIM7 PDPR PDZD2 PDZD8 PEA15 PEDS1 PELI1 PELI3 PELP1 PEMT PER1 PERP PEX13 PEX5 PFAS PFDN2 PFKFB2 PFKFB4 PFKP PFN2 PGAM1 PGAP1 PGAP3 PGLYRP4 PGM1 PGM2 PHACTR2 PHACTR4 PHC3 PHF1 PHF12 PHF2 PHF21A PHF3 PHF8 PHKA2 PHLDA1 PHLDA2 PHLPP1 PHYHD1 PHYHIP PI16 PI3 PI4K2A PIAS1 PIDD1 PIGA PIGN PIGO PIK3C2B PIK3C2G PIK3C3 PIK3IP1 PIK3R4 PIM1 PIP PIP4K2B PIP5KL1 PITHD1 PITX1 PKD1 PKP1 PKP3 PKP4 PLA2G3 PLA2G4B PLAAT3 PLAAT4 PLAC9 PLAGL1 PLCB4 PLCD1 PLCXD1 PLEKHG1 PLEKHG2 PLEKHH1 PLEKHM1 PLIN1 PLIN4 PLK2 PLLP PLP1 PLPP3 PLPPR2 PLS3 PLSCR3 PLSCR4 PLXDC2 PLXNA3 PM20D2 PMAIP1 PMEL PNISR PNLIPRP3 PNN PNPLA7 PNPLA8 PNRC1 PODN PODNL1 PODXL2 POFUT3 POGK POGZ POLA1 POLDIP3 POLE POLR1A POLR2J2 POLR3E POLR3G POLR3GL POLRMT POM121 POU2F3 PPARD PPARGC1B PPIF PPIP5K1 PPM1J PPM1M PPP1CB PPP1R12B PPP1R15A PPP1R15B PPP1R16A PPP1R1B PPP1R2 PPP1R3B PPP1R3E PPP2CA PPP2CB PPP2R2A PPP2R2C PPP2R5B PPP4R1 PRDM1 PRDM4 PRELID1 PRELID3B PRELP PRICKLE3 PRKCSH PRKD2 PRKD3 PRMT2 PRMT7 PRODH PROS1 PRPF19 PRPF3 PRPF38A PRPF6 PRPF8 PRPSAP2 PRR12 PRR15L PRR4 PRRC2B PRRG4 PRSS23 PRSS3 PRSS8 PSAPL1 PSAT1 PSMD1 PSMD14 PSMD8 PSME3IP1 PSME4 PSTPIP2 PTBP3 PTGDS PTGIS PTMA PTPN14 PTPN18 PTPRCAP PTPRE PTS PUSL1 PVR PWWP2B PYGB PYGL QDPR QRICH1 QTRT1 R3HCC1 R3HDM2 RAB11FIP4 RAB18 RAB1A RAB22A RAB25 RAB31 RAB32 RAB43 RAB5IF RAB6A RAB7A RAB9A RABGAP1L RABGEF1 RABGGTA RABIF RABL2B RAD54L2 RAET1E RAET1G RAET1L RAI2 RALA RALGAPA1 RALGAPA2 RAP1GAP RAP2A RAP2B RAP2C RASSF3 RB1CC1 RBBP4 RBBP6 RBL2 RBM12B RBM14 RBM15 RBM19 RBM26 RBM27 RBM28 RBM33 RBM4B RBM5 RBM6 RBP1 RBSN RC3H2 RCAN1 RCAN2 RCL1 RCOR1 RCOR3 RDH11 REEP3 RELL2 REPIN1 RERE RERG RETREG2 RETSAT REV3L REXO2 RFT1 RFX5 RFX7 RGL1 RGMB RGS2 RGS20 RHCG RHOD RHPN2 RIMS3 RIPK2 RIPK3 RIT1 RLIG1 RMDN1 RMDN3 RMP64 RNASET2 RND3 RNF10 RNF11 RNF122 RNF125 RNF145 RNF152 RNF213 RNF216 RNF217 RNF220 RNF222 RNF223 RNF31 RNF38 RNF39 RNF6 RNH1 RNPC3 RORC RP2 RPA2 RPAP1 RPL13 RPL22L1 RPP25L RPS6KB2 RPTN RPTOR RRAGB RRAGC RRAS2 RRP8 RSU1 RTL8B RTN4RL1 RUNDC3A RUNX3 RUSF1 RWDD4 RXRA S100A1 S100A12 S100A14 S100A16 S100B S1PR5 SACK1A SACK1B SACK1F SACK1G SAFB SAFB2 SAMD4B SAMD9 SAP25 SAP30L SART1 SART3 SBDS SBF2 SBSN SCAF4 SCAF8 SCAMP1 SCARA3 SCARA5 SCD SCFD1 SCFD2 SCGB1D2 SCGB2A2 SCMH1 SCN3B SCNN1D SCO2 SCPEP1 SCRN1 SCRN2 SCUBE2 SCYL2 SDCBP2 SDR42E1 SDR9C7 SEC24A SEC61G SECISBP2 SELENBP1 SELENOK SELENOP SELENOS SELENOT SEMA6A SEMA7A SERAC1 SERINC2 SERP1 SERPINB13 SERPINB2 SERPINB7 SERTAD1 SERTAD4 SESN1 SESN2 SETD1A SETD1B SETD4 SETD6 SETDB1 SETMAR SF3A1 SF3A2 SFI1 SFN SFPQ SFRP1 SGK1 SGMS2 SGSH SH2B1 SH2D5 SH3BGRL3 SH3BP2 SH3BP4 SH3D19 SHISA9 SHISAL1 SHMT1 SHPRH SIAH2 SIDT2 SIGLEC1 SIK2 SIN3A SIPA1L2 SIPA1L3 SIRAL2 SKI SKIL SLAMF7 SLC12A2 SLC12A6 SLC12A7 SLC16A10 SLC16A14 SLC18B1 SLC19A2 SLC20A1 SLC20A2 SLC22A23 SLC25A12 SLC25A23 SLC25A24 SLC25A25 SLC25A27 SLC25A29 SLC25A36 SLC25A38 SLC25A39 SLC25A43 SLC25A6 SLC26A2 SLC27A1 SLC27A3 SLC28A3 SLC2A4RG SLC31A2 SLC34A2 SLC35E1 SLC35E2B SLC35F5 SLC36A1 SLC38A2 SLC39A11 SLC39A6 SLC43A1 SLC48A1 SLC52A1 SLC5A10 SLC60A1 SLC6A11 SLC6A14 SLC7A2 SLCO2A1 SLCO4A1 SLF2 SLK SLMAP SMAP1 SMARCA2 SMARCC2 SMARCD3 SMCR8 SMG1 SMN1 SMO SMOX SMTN SMYD5 SNAP29 SNCB SNCG SNED1 SNRNP200 SNRNP70 SNTB1 SNX1 SNX14 SNX19 SNX27 SNX3 SOCS6 SON SORCS2 SOS2 SOSTDC1 SOWAHC SOX10 SOX12 SPAG1 SPAG17 SPAG9 SPATA20 SPATA31G1 SPC25 SPDEF SPDYE1 SPDYE5 SPEN SPG11 SPG7 SPHK1 SPIDR SPINK5 SPINK6 SPINK7 SPOPL SPOUT1 SPPL2B SPRING1 SPRR1A SPRR1B SPRY1 SPRY2 SPRY4 SPTBN1 SPTLC2 SPTY2D1 SREBF1 SREK1IP1 SRF SRGAP2 SRRM1 SRRM2 SRSF11 SRSF5 SRXN1 SS18L2 ST6GAL1 ST7L STAC2 STAG1 STAM STARD10 STIMATE STIP1 STK17A STK26 STK38L STK39 STMN3 STRADA STRIP1 STRN STRN3 STT3B STX11 STX16 STXBP1 SUCLA2 SUCLG2 SUCO SUFU SUGT1 SULT2B1 SUN1 SUOX SUPT6H SURF6 SUSD2 SVEP1 SVIL SYMPK SYNE2 SYNE3 SYNGR1 SYNM SYNPO2 SYT15 TAB1 TAB2 TACC2 TACR1 TACSTD2 TAF1 TAF13 TAF15 TAF3 TAGLN2 TANC1 TANK TAOK1 TAPBPL TARBP1 TARS1 TATDN2 TBC1D13 TBC1D16 TBC1D22A TBC1D23 TBC1D4 TBC1D5 TBC1D8 TBCD TBX18 TBX3 TC2N TCAF1 TCEA2 TCEA3 TCEAL3 TCEAL9 TCERG1 TCF20 TCF7L2 TCHP TCIM TCTN2 TDG TDP2 TEF TENM2 TENM3 TENM4 TENT5A TENT5B TEP1 TES TESC TESK2 TET3 TFAP2B TFAP4 TFCP2L1 TFDP2 TFG TGFBRAP1 TGM1 TGOLN2 THADA THAP7 THRA THYN1 TIGAR TIMM10B TIMM23B TINCR TIPARP TIPE3 TJAP1 TJP2 TK2 TKFC TLCD3A TLE2 TLK1 TM4SF1 TM4SF19 TMEM107 TMEM109 TMEM116 TMEM117 TMEM129 TMEM131L TMEM164 TMEM175 TMEM184B TMEM185A TMEM205 TMEM223 TMEM237 TMEM245 TMEM265 TMEM40 TMEM41B TMEM43 TMEM45B TMEM50B TMEM54 TMEM63A TMEM79 TMEM94 TMOD3 TMPPE TMPRSS13 TMT1A TNFAIP1 TNFAIP2 TNFRSF12A TNFRSF14 TNFRSF19 TNKS TNPO2 TNRC18 TNRC6A TNRC6B TNRC6C TNS1 TOGARAM1 TOM1L1 TOP1 TOP2B TOR1AIP1 TOR1AIP2 TOR1B TP53BP1 TP53I3 TP73 TPBG TPGS2 TPI1 TPM4 TPMT TPPP3 TPRG1L TRAPPC12 TRAPPC3 TRAPPC6A TRERF1 TREX1 TREX2 TRIB1 TRIL TRIM14 TRIM16 TRIM22 TRIM25 TRIM35 TRIM38 TRIM41 TRIM44 TRIM56 TRIM66 TRIOBP TRIP10 TRMT10B TRMT2B TRMT44 TRMT61A TRNP1 TRPM4 TRPM7 TRPS1 TRPV3 TRPV6 TRRAP TSC1 TSC22D2 TSC22D3 TSHZ1 TSKU TSLIG1 TSNARE1 TSPAN14 TSPAN33 TSPAN7 TSPAN8 TSPYL2 TSR2 TSSK3 TTC19 TTC21B TTC27 TTC28 TTC39A TTC39C TTC5 TTC9 TTC9C TTF2 TTLL3 TTPAL TUB TUBA1C TUBA4A TUBB2A TUBB2B TUBB3 TUBG1 TUBGCP3 TUBGCP6 TUT1 TUT4 TVP23B TVP23C TWF1 TXNDC9 TXNIP TYR TYRP1 TYSND1 TYW1 UACA UBA7 UBAP1 UBC UBE2A UBE2D2 UBE2D3 UBE2D4 UBE2E2 UBE2F UBE2G1 UBE2J1 UBE2L6 UBE2N UBE2O UBE2Q2 UBE2V2 UBLCP1 UBN2 UBQLN2 UBR2 UBTF UCHL3 UCN2 UGCG UGP2 UGT8 ULBP2 UNC119 UNC119B UNC93B1 UNK UNKL UPK1B UPK3B UPP1 UQCC1 URB1 USO1 USP11 USP15 USP18 USP19 USP2 USP24 USP31 USP32 USP36 USP38 USP40 USP43 USP54 USP6NL UVSSA VAMP1 VAMP3 VANGL2 VDAC2 VIPR1 VIT VMA22 VMAC VMP1 VPS11 VPS13D VPS26B VPS29 VPS37C VPS39 VPS4B VPS51 VSIG10L VSIG4 VSNL1 VWA5A VWA8 WAC WASHC4 WASL WBP1 WBP11 WDR24 WDR33 WDR41 WDR44 WDR53 WDR59 WDR6 WDR70 WDR73 WDR81 WFDC2 WFDC3 WFS1 WLS WNK2 WNT11 WNT16 WNT2B WRN WSB1 WSB2 WWP2 XAB2 XAF1 XPC XPNPEP2 XPOT XRCC3 XYLT2 YDJC YJU2 YLPM1 YOD1 YPEL5 YWHAG YWHAH ZBED1 ZBED2 ZBTB20 ZBTB37 ZBTB4 ZBTB44 ZBTB47 ZC2HC1A ZC3H12C ZC3H4 ZC3H6 ZC3H7B ZDHHC13 ZDHHC18 ZDHHC21 ZDHHC3 ZER1 ZFP36 ZFP36L2 ZFP41 ZFP62 ZFYVE26 ZFYVE27 ZFYVE9 ZG16B ZKSCAN1 ZKSCAN8 ZMAT5 ZMIZ2 ZMYM2 ZMYM3 ZMYND8 ZNF106 ZNF160 ZNF165 ZNF185 ZNF213 ZNF219 ZNF256 ZNF263 ZNF266 ZNF273 ZNF276 ZNF292 ZNF3 ZNF316 ZNF317 ZNF318 ZNF362 ZNF395 ZNF414 ZNF426 ZNF436 ZNF44 ZNF445 ZNF462 ZNF467 ZNF506 ZNF507 ZNF512B ZNF514 ZNF516 ZNF551 ZNF552 ZNF561 ZNF562 ZNF564 ZNF579 ZNF587B ZNF609 ZNF629 ZNF646 ZNF652 ZNF664 ZNF687 ZNF703 ZNF704 ZNF711 ZNF721 ZNF740 ZNF747 ZNF76 ZNF766 ZNF768 ZNF770 ZNF791 ZNF808 ZNF862 ZNF865 ZNF875 ZNF880 ZNFX1 ZNRF1 ZSCAN18 ZSCAN31 ZSWIM4 ZSWIM6 ZXDC ZZEF1

Column: 40001_2025_3012_MOESM5_ESM.xlsx-vennData-NETs
Genes (1168): A2M ABCA1 ABCA4 ABCB1 ABCC1 ABCG2 ABL1 ACAN ACE ACE2 ACHE ACKR3 ACP1 ACTA1 ACTA2 ACTC1 ACTN1 ACTN4 ACVRL1 ADA ADA2 ADAM12 ADAM15 ADAM17 ADAM8 ADAM9 ADAMTS1 ADAMTS13 ADAMTS4 ADAMTS5 ADAMTSL1 ADCY10 ADCYAP1 ADGRE3 ADGRE5 ADGRG1 ADIPOQ ADK ADORA1 ADORA2A ADORA2B ADORA3 AGA AGER AGK AGRN AGT AGTR1 AHSG AIM2 AK2 AKR1B1 AKT1 AKT2 ALB ALCAM ALPP AMBP AMELX AMN ANAPC1 ANGPT1 ANGPT2 ANGPTL4 ANGPTL7 ANKRD17 ANTXR1 ANTXR2 ANXA11 ANXA2 ANXA5 AOC1 AP3D1 APBB2 APEX1 APOA1 APOB APOH APP AQP4 AR ARF1 ARG1 ARHGDIA ARHGEF2 ARNT ARPC1B ARRB1 ARRB2 ASAH1 ASIC1 ASPN ATF2 ATG5 ATG7 ATP5F1A ATP6AP2 ATP6V1E1 AXIN1 AXL AZU1 B2M B4GALT1 BACE1 BAD BAG6 BAK1 BAX BCAN BCAR1 BCL2A1 BCL2L1 BCL2L11 BCR BDNF BGLAP BGN BID BIRC3 BIRC5 BLMH BMP4 BMP6 BMP7 BMPR2 BPI BRAF BRCA1 BSG BTK C1QA C1QBP C1R C3AR1 C4A C5 C5AR1 CALCA CALR CAMP CANT1 CANX CAPN1 CAPN2 CAPNS1 CARS1 CASP1 CASP10 CASP3 CASP7 CASP8 CASR CAT CAV1 CBS CCDC25 CCK CCL11 CCL13 CCL17 CCL18 CCL2 CCL20 CCL21 CCL22 CCL23 CCL24 CCL26 CCL3 CCL4 CCL7 CCL8 CCN2 CCN3 CCNA2 CCR1 CCR2 CCR3 CCR5 CCR6 CCR7 CD14 CD151 CD163 CD177 CD200 CD209 CD247 CD274 CD33 CD36 CD38 CD4 CD40 CD40LG CD44 CD46 CD47 CD59 CD63 CD68 CD79A CD80 CD81 CD83 CD9 CD93 CDC25C CDC42 CDH2 CDH5 CDK1 CDK2 CDK4 CDK5 CDK9 CDKN1B CDKN2A CDKN3 CEACAM1 CEACAM5 CEACAM8 CEBPA CEBPB CFAP20 CFHR1 CFL1 CFP CFTR CGAS CHIT1 CHRM3 CHRNA7 CHRNB2 CHUK CISH CKLF CLC CLDN5 CLEC11A CLEC12A CLEC4A CLEC6A CLEC7A CLPB CNR1 CNR2 COCH COL11A1 COL11A2 COL12A1 COL14A1 COL15A1 COL18A1 COL1A1 COL1A2 COL27A1 COL6A1 COL6A2 COLGALT1 COMP COMT COPA CORO1A COX5A CPNE1 CPNE3 CPQ CR1 CR2 CREB1 CREG1 CRH CRISP3 CRK CRKL CRP CRYAB CSF2 CSF2RA CSF3 CSN1S1 CSNK2A1 CSNK2A2 CSNK2B CSPG4 CST3 CTHRC1 CTNNA1 CTNNB1 CTNND1 CTSB CTSC CTSD CTSG CTSK CTSL CTSS CTTN CUBN CX3CR1 CXCL1 CXCL10 CXCL12 CXCL14 CXCL16 CXCL2 CXCL5 CXCL6 CXCL8 CXCR1 CXCR2 CXCR3 CXCR4 CYBA CYBB CYBC1 CYSLTR2 DAG1 DDR2 DEFA1 DEFA5 DEFA6 DEFB1 DEFB4A DKC1 DLC1 DMD DMP1 DNAH8 DNASE1 DNASE1L3 DNM1L DNM2 DNMT1 DNMT3A DOCK2 DOCK8 DPP4 DRD2 DSG2 DSPP DST DUOX2 DUSP19 DUSP6 DYNLT1 EDN1 EDN3 EDNRB EFEMP1 EFEMP2 EGF EGLN3 EGR1 EIF2AK3 ELANE ELFN2 ELK1 ELN EMCN EMD EMILIN1 EMILIN3 ENAM ENG ENO1 ENPP1 ENTPD1 EPHA3 EPHB2 EPO EPOR EPRS1 EPX ERBB2 ERBB3 ERBB4 ERCC3 ERN1 ESR1 ETS1 EZH2 EZR F11R F12 F13A1 F2 F2R F2RL1 F2RL3 F5 FANCD2 FAS FASLG FBLN1 FBN1 FBN2 FBN3 FBXW7 FCAR FCER2 FCGR1A FCGR2A FCGR3A FCGR3B FCN1 FERMT1 FERMT2 FERMT3 FGA FGB FGF1 FGF2 FGF23 FGF4 FGF7 FGFBP3 FGFR1 FGFR4 FGG FGR FHL2 FIP1L1 FKTN FLNA FLNB FLOT1 FLRT2 FLT1 FLT3 FN1 FNIP1 FOXO1 FOXO3 FPR1 FPR2 FRAS1 FSCN1 FTH1 FTL FURIN FYN G6PC1 G6PC3 GAPDH GATA1 GATA2 GBF1 GC GCG GFAP GFI1 GGT1 GH1 GHR GIN1 GJA1 GLB1 GLRA1 GLRX GLS GNAI1 GNAI2 GNAQ GNB1 GPBAR1 GPC6 GPI GPR84 GRB2 GRIN1 GRIN2A GRK2 GRM1 GRN GSDMD GSK3B GSR GSS GSTM1 GUSB GYPA GZMB HABP2 HAPLN1 HAPLN3 HAS2 HAS3 HAVCR1 HAVCR2 HAX1 HBB HBG2 HBS1L HCK HDGF HELLS HFE HGF HLA-A HLA-C HLA-DQB1 HLA-DRA HLA-DRB1 HLA-G HMCN1 HMGB1 HMMR HP HPRT1 HPX HRAS HRG HSP90AA1 HSP90AB1 HSPA1A HSPA4 HSPA5 HSPD1 HSPG2 HTRA1 IBSP ICAM1 ICAM2 ICAM3 IDE IDH1 IDH2 IFI16 IFNA1 IFNA2 IFNB1 IFNG IFNGR1 IGF1 IGF2 IGF2R IGFBP3 IGFBP5 IKBKG IL10 IL11 IL13 IL15 IL17A IL17F IL17RA IL17RC IL18 IL18R1 IL1R1 IL1R2 IL1RAP IL1RAPL2 IL2 IL20 IL22 IL23A IL2RA IL2RG IL3 IL32 IL33 IL36R IL37 IL4 IL4R IL5 IL6 IL6R IL6ST IL7 IL9 ILK INPP5D INS INSR IQGAP1 IRAK1 IRAK4 IRF2BP2 IRS1 ISG15 ITGA2B ITGA3 ITGA4 ITGA5 ITGA6 ITGA7 ITGAL ITGAM ITGB1 ITGB2 ITGB3 ITGB7 JAGN1 JAK1 JAK3 JAM3 JAML JPH4 KAT5 KCNH2 KCNJ5 KCNMA1 KDR KIAA1217 KITLG KLF2 KLF4 KLK3 KLKB1 KLRK1 KNG1 KRIT1 KRT10 LAIR1 LAMA1 LAMA3 LAMA4 LAMA5 LAMB1 LAMB2 LAMB3 LAMC1 LAMC2 LAMC3 LAMP1 LAMTOR2 LBP LBR LCK LCN2 LCP1 LCP2 LEF1 LEP LEPR LGALS1 LGALS3 LGALS3BP LIF LMNA LMNB1 LOX LOXL1 LOXL2 LOXL4 LPA LPIN2 LPL LPO LPP LRP1 LRP2 LRP8 LRRK2 LTA LTA4H LTBP1 LTBR LTF LYN LYVE1 LYZ M6PR MAP2K1 MAP2K2 MAP2K3 MAP2K6 MAP2K7 MAP3K5 MAP3K7 MAPK1 MAPK10 MAPK15 MAPK8 MAPK9 MAPKAPK2 MAPT MARCKS MATN1 MATN3 MATN4 MB MBL2 MBP MCU MDK MDM2 MECOM MED1 MED13 MED20 MED24 MED27 MED30 MED4 MEFV MEPE MERTK MET MGAM MIF MLF1 MME MMP1 MMP10 MMP11 MMP12 MMP13 MMP14 MMP15 MMP2 MMP20 MMP25 MMP3 MMP7 MMP8 MMP9 MMRN1 MOSPD2 MPO MPP1 MPZ MRC2 MRTFA MSN MSR1 MT-CYB MTHFD1 MTOR MUC1 MUC5AC MUC5B MVK MVP MYB MYBPC3 MYC MYH7 MYH9 MYO18A NAMPT NBEAL2 NCAM1 NCF1 NCF2 NCF4 NCSTN NEU1 NFATC1 NFE2L2 NFKB1 NFKB2 NFKBIA NFKBIB NFKBIE NGF NID1 NID2 NLRC4 NLRP12 NLRP3 NLRP6 NOD2 NOG NOS1 NOS2 NOS3 NOTCH1 NOTCH2 NOTCH3 NOX1 NPM1 NPNT NPPA NPPB NPR1 NPR2 NPY NQO1 NRP1 NT5E NTN1 NTRK1 NTS NUCLEOLIN OGN OLFM4 OLR1 OMD OPRM1 ORM1 OSM OXT P2RX2 P2RY1 P2RY11 P2RY12 P2RY14 P2RY2 P3H1 PADI4 PAK1 PAK2 PARP1 PCNA PCOLCE PCSK9 PDE4A PDGFA PDGFB PDGFRA PDGFRB PDPK1 PDPN PECAM1 PF4 PGD PGLYRP1 PGM3 PIEZO1 PIGR PIK3C2A PIK3CA PIK3CD PIK3CG PIK3R2 PIK3R3 PIN1 PKM PLA2G1B PLAT PLAU PLCB1 PLCG1 PLCG2 PLD1 PLEC PLEK PLG PLOD3 PLPP6 PLSCR1 PMM2 PNOC POLR2A POMGNT2 POMP POMT1 POR PPARA PPARG PPBP PPIA PPIB PPP3CA PRDX1 PRDX2 PRF1 PRG2 PRG3 PRKACA PRKAR1A PRKCA PRKCB PRKCD PRKCZ PRKG1 PRL PRNP PROC PROM1 PRSS1 PRSS57 PRTN3 PSAP PSEN1 PSMB4 PSMC6 PSMD3 PSTPIP1 PTEN PTGER2 PTGS1 PTGS2 PTH PTH1R PTK2 PTPA PTPN1 PTPN11 PTPN22 PTPN3 PTPRA PTPRB PTPRC PTPRJ PTX3 PXDN PXN PZP RAB27A RAC2 RACK1 RAF1 RAP1A RAP1B RAPGEF3 RARA RARRES2 RECK REL RELA RELB RELN RET RETN RHOG RIPK1 RIPOR2 RNASE3 ROCK1 RPL11 RPL15 RPL26 RPL27 RPL31 RPL35A RPL5 RPN1 RPS10 RPS14 RPS19 RPS20 RPS24 RPS26 RPS27 RPS27A RPS28 RPS29 RPS6KB1 RPSA RTEL1 RTN4 RUNX1 RUNX2 RYR1 S100A4 S1PR1 SAA1 SAA2 SAA4 SCN5A SCNN1A SCRIB SCYL1 SDC2 SEC61A1 SELL SELP SELPLG SEMA4D SEPTIN11 SERPINA1 SERPINB1 SERPINB9 SERPINC1 SERPIND1 SERPINF1 SERPINH1 SF3B1 SF3B2 SFTPA1 SFTPB SFTPC SFTPD SGCB SHC1 SHROOM3 SIGLEC5 SIGLEC9 SIRPA SIRT1 SLAMF1 SLC19A1 SLC2A3 SLC35A1 SLC39A4 SLC46A1 SLC4A1 SLC5A5 SLC6A1 SLC6A3 SLC6A4 SLC7A5 SLC9A1 SLIT1 SLIT2 SMAD2 SMAD7 SMARCA4 SMN1 SMPD1 SNAI1 SNAP23 SNAP25 SNCA SOCS1 SOCS3 SOD1 SOD2 SOD3 SORL1 SOX2 SOX9 SPARC SPI1 SPN SPOCK2 SPON1 SPON2 SPP1 SPPL2A SQSTM1 SRC SRP54 SRPRA SRSF2 SSR1 SSR2 SSR3 SSR4 ST3GAL4 STAT1 STAT3 STAT4 STAT6 STIM1 STING1 STK4 STOM STX4 STXBP3 SULF1 SULF2 SYK TARS1 TCF3 TCIRG1 TCN1 TCN2 TEC TECTA TEK TERT TET2 TF TFPI2 TFRC TG TGFB1 TGFB2 TGFB3 TGFBI TGFBR2 TGIF1 TGM2 THBD THBS1 THPO THRAP3 TIAM1 TIMP1 TIMP2 TINAGL1 TKT TLN1 TLN2 TLR1 TLR2 TLR3 TLR4 TLR6 TLR7 TLR8 TLR9 TMPO TMPRSS6 TNC TNF TNFRSF10B TNFRSF10C TNFRSF11B TNFRSF1A TNFRSF1B TNFRSF8 TNFSF10 TNFSF11 TNFSF12 TNFSF13 TNFSF13B TNNT2 TOM1 TOM1L2 TONSL TOP2A TPM1 TPP2 TPSAB1 TRAF2 TRAF3 TRAF6 TREM1 TRPM2 TRPV1 TRPV4 TSC2 TSHR TSLP TSPO TTN TTR TUBA1B TUBB TUG1 TWSG1 U2AF1 UBA1 UBASH3B UBE2L3 UMOD VAMP2 VAMP7 VANGL1 VASP VAV1 VAV3 VCAM1 VCAN VCP VDR VEGFC VHL VIM VIP VLDLR VPS13B VPS45 VSTM1 VTN VWF WAS WNT3A XDH XIAP XPO1 XRCC5 XRCC6 YAP1 YBX1 YWHAB YWHAE ZAP70 ZBP1 ZBTB35

Column: 40001_2025_3012_MOESM5_ESM.xlsx-vennData-DEGs_NETs
Genes (223): ACP5 ACTB ACTG1 ACTR2 ADAM10 ADAMTSL4 ADRB2 ALOX12 ANKH ANXA1 ANXA3 ANXA4 APOE ARF6 BCL2 BCL6 BCOR BDKRB2 BLZF1 BMP2 C3 CALM1 CAMK2G CAPN3 CASP2 CBL CCL19 CCL5 CCND1 CD34 CD55 CDH1 CDKN1A CFD CFH CILP CLU CP CREBBP CRTAP CSF1 CSF1R CSTB CXADR CYCS DCN DDR1 DDX3X DES DSG1 DSP DUSP1 ECM1 EFL1 EGFR EIF4E EIF4EBP1 EP300 EPHA2 ETV6 F10 F2RL2 F3 FBLN5 FCER1A FGFR2 FGFR3 FLRT3 FOS G6PD GGH GJB6 GLG1 GLUL GP1BA GPX3 GSN GSTP1 HBEGF HIF1A HLA-B HMGCR HMOX1 HPSE HSPA8 HSPB1 HTT IGF1R IKBKB IL1A IL1B IL1RN IL36G IL36RN ILF3 ITGA2 ITGAV ITGB8 JAK2 JUN JUP KCNN4 KDM6A KIT KMT2A KRAS LAMP2 LDHA LDLR LRBA LRP4 LRRC8A LSP1 LTBP3 LTBP4 MAP3K1 MAPK14 MAPK3 MAPK6 MATN2 MCL1 MED18 MFGE8 MKLN1 MLLT10 MMP28 MPL MTHFR MTR MYD88 NBAS NF1 NR3C1 NR3C2 NRAS NTRK2 NUMA1 NUP214 ORAI1 OTULIN P4HB PADI2 PCOLCE2 PDCD6IP PFKFB3 PGF PIK3CB PIK3R1 PIP5K1A PLA2G2A PLA2G4A PLA2G6 PLAUR PML PNP PREP PRKCI PTHLH PTK2B PTPN12 PTPN6 PTPRF PTPRS PTPRU QSOX1 RAB10 RAB5A RAC1 RB1 RHOA RPRD2 S100A11 S100A7 S100A8 S100A9 SCARB1 SCNN1B SDC1 SDC4 SELE SERPINA3 SERPINB5 SERPINE1 SETD2 SLC11A2 SLC29A1 SLC2A1 SLC44A2 SLC7A11 SLPI SMAD3 SMAD4 SMARCD2 SORT1 SP1 STAT5A STAT5B TBK1 TGFA TGFBR1 TGFBR3 THBS4 THSD4 TIMP3 TJP1 TNFAIP3 TNXB TP53 TPT1 TRAP1 TSG101 TXN TYK2 UNC13D UTRN VCL VEGFA WDR1 WNT5A YWHAQ YWHAZ ZBTB16 ZMPSTE24
